Paper: PMC10351667 (part 2 of 2)
Source: Rummagene, which extracts columns of genes from supplementary tables. Genes are given as human symbols even where the study used another organism, and not in the table's order.

Column: ACN3-10-1239-s011.xlsx-GO_Terms-NEUROGENESIS
Caption: were associated with enhanced interspecies interactions due to its xenogenic nature (Fig. S1E, Table **S4**)  Supplementary Table S4  Click here for additional data file
Genes (1782): ABCA2 ABCC8 ABI1 ABI2 ABITRAM ABL1 ABL2 ABLIM1 ABT1 ACAP3 ACE ACHE ACP4 ACSL3 ACSL4 ACSL6 ACTB ACTBL2 ACTL6B ACTR2 ACTR3 ADAM10 ADAM17 ADAM22 ADAMTS1 ADARB1 ADCY1 ADCY6 ADCYAP1 ADGRB3 ADGRF1 ADGRG1 ADGRG6 ADGRL3 ADGRV1 ADM ADNP ADNP2 ADORA2A ADRA2B ADRA2C AFDN AFG3L2 AGBL4 AGER AGRN AGT AGTPBP1 AHI1 AIFM1 AKAP5 AKNA AKT1 AKT2 ALCAM ALDH1A2 ALG10B ALK ALKAL1 ALKAL2 ALKBH1 ALMS1 ALS2 AMIGO1 AMIGO3 ANAPC2 ANK3 ANKRD1 ANKRD27 ANKS1A ANXA1 AP2A1 APBB1 APBB2 APC APCDD1 APOA1 APOE APP APPL2 ARC AREG ARF1 ARF4 ARF6 ARFGEF1 ARHGAP33 ARHGAP35 ARHGAP4 ARHGAP44 ARHGEF10 ARHGEF2 ARHGEF28 ARHGEF7 ARID1B ARK2C ARL3 ARSB ARTN ARX ASAP1 ASCL1 ASCL2 ASPA ASPM ASTN1 ASTN2 ATCAY ATF1 ATF5 ATG7 ATL1 ATOH1 ATOH7 ATOH8 ATP1B2 ATP2B2 ATP5MC1 ATP7A ATP8A2 ATP8B1 ATXN1 ATXN10 ATXN2 AURKA AUTS2 AVIL AXL B2M B3GNT2 B4GALT5 B4GALT6 B4GAT1 BAG1 BAG5 BAIAP2 BARHL1 BARHL2 BAX BBS1 BBS4 BCAN BCHE BCL11A BCL11B BCL2 BCL6 BDNF BECN1 BEND6 BEX1 BHLHA15 BHLHE22 BHLHE23 BHLHE40 BHLHE41 BICDL1 BIN1 BLK BLOC1S1 BLOC1S2 BLOC1S3 BLOC1S4 BLOC1S5 BLOC1S6 BMAL1 BMERB1 BMP2 BMP4 BMP5 BMP6 BMP7 BMPR1A BMPR1B BMPR2 BNIP2 BOC BRAF BRINP1 BRINP2 BRINP3 BRSK1 BRSK2 BSG BTBD1 BTBD2 BTBD3 BTBD6 BTBD8 BTG2 C12orf57 C1QA C1QL1 C3 C5AR1 CABP4 CACNA1A CACNA1F CACNG7 CALR CAMK1 CAMK1D CAMK2A CAMK2B CAMK2G CAMSAP1 CAMSAP2 CAMSAP3 CAPRIN1 CAPRIN2 CAPZB CARM1 CASK CASP3 CASP6 CASZ1 CAV1 CBFA2T2 CBLN1 CCDC141 CCDC66 CCDC88A CCK CCKAR CCL11 CCL2 CCL3 CCL5 CCR2 CCR4 CCR5 CD24 CD38 CD3E CD44 CD9 CDC20 CDC42 CDC50A CDH1 CDH11 CDH2 CDH23 CDH4 CDHR1 CDK16 CDK5 CDK5R1 CDK5R2 CDK5RAP2 CDK6 CDKL3 CDKL5 CDKN1C CDKN2B CDNF CDON CEBPB CECR2 CELF1 CELSR1 CELSR2 CELSR3 CEND1 CEP120 CEP85L CERS2 CFH CFL1 CFLAR CHAC1 CHAT CHD5 CHD7 CHL1 CHN1 CHODL CHRDL1 CHRNA3 CHRNA7 CHRNB2 CIB1 CIT CKAP5 CLASP2 CLCF1 CLIC5 CLMN CLN8 CLRN1 CLRN2 CLU CNGA3 CNGB1 CNP CNR1 CNTF CNTN1 CNTN2 CNTN4 CNTN5 CNTN6 CNTNAP1 CNTNAP2 COBL COL25A1 COL3A1 COPS2 COQ7 CORIN CPEB1 CPEB3 CPNE1 CPNE5 CPNE6 CPNE9 CRABP2 CRB1 CRB2 CREB1 CREB3L2 CRK CRKL CRMP1 CRP CRPPA CRTAC1 CRTC1 CSF1 CSF1R CSMD3 CSNK1D CSPG4 CSPG5 CTDSP1 CTF1 CTHRC1 CTNNA1 CTNNA2 CTNNB1 CTNND2 CTSZ CTTN CUL4B CUL7 CUX1 CUX2 CX3CL1 CX3CR1 CXCL12 CXCL5 CXCR4 CYB5D2 CYFIP1 CYFIP2 CYTH2 DAAM2 DAB1 DAB2 DAB2IP DACT1 DAG1 DAGLA DAGLB DBI DBN1 DBNL DBX1 DCC DCDC2 DCHS1 DCLK1 DCLK2 DCT DCX DDIT4 DDR1 DDX56 DDX6 DENND5A DGKG DGUOK DHFR DHX36 DIAPH1 DICER1 DIO3 DIP2A DIP2B DISC1 DISP3 DIXDC1 DKK1 DLG2 DLG4 DLG5 DLL1 DLL3 DLL4 DLX1 DLX2 DLX5 DMD DMRT3 DMRTA2 DNAAF4 DNAJB11 DNER DNM1L DNM2 DNM3 DNMT3B DOCK10 DOCK7 DOK5 DPYSL2 DPYSL3 DPYSL4 DPYSL5 DRAXIN DRD1 DRD2 DRD3 DRGX DSCAM DSCAML1 DST DTNBP1 DTX1 DUOXA1 DUSP10 DUSP15 DVL1 DVL3 DYNC1I2 DYNC2H1 E2F1 ECT2 EDN3 EDNRB EED EEF1A1 EEF2K EFEMP1 EFHC2 EFHD1 EFNA1 EFNA2 EFNA3 EFNA4 EFNA5 EFNB1 EFNB2 EFNB3 EGFR EGR2 EHD1 EHMT2 EIF2AK4 EIF2B1 EIF2B2 EIF2B3 EIF2B4 EIF2B5 EIF4E EIF4ENIF1 EIF4G1 EIF4G2 ELAVL4 ELL3 ELP3 EMB EML1 EMX1 EMX2 EN1 EN2 ENAH ENC1 ENPP2 EOMES EP300 EPB41L3 EPHA1 EPHA10 EPHA2 EPHA3 EPHA4 EPHA5 EPHA6 EPHA7 EPHA8 EPHB1 EPHB2 EPHB3 EPHB4 EPHB6 EPM2A EPO EPOP EPOR ERBB2 ERBB3 ERBB4 ERCC2 ERCC3 ERCC6 ESR2 ESRP1 ETV1 ETV4 ETV5 ETV6 EVL EVX1 EXOC4 EXT1 EYA1 EZH2 F2 FA2H FABP7 FAIM FAIM2 FARP1 FARP2 FAS FAT3 FAT4 FBXO31 FBXO38 FBXO45 FBXO7 FBXW8 FCGR2B FERD3L FES FEV FEZ1 FEZF1 FEZF2 FGF10 FGF13 FGF2 FGF20 FGF5 FGF8 FGFR1 FGFR2 FGFR3 FIG4 FKBP1B FKTN FLNA FLOT1 FLRT1 FLRT2 FLRT3 FMN1 FMR1 FN1 FOLR1 FOXA1 FOXA2 FOXB1 FOXD1 FOXG1 FOXN4 FOXO3 FOXO6 FOXP1 FPR2 FRMD7 FRS2 FRY FRYL FSCN2 FSHR FSTL4 FUBP1 FUOM FUT9 FXN FYN FZD1 FZD2 FZD3 FZD4 FZD9 GABRA5 GABRB2 GABRB3 GABRR2 GAK GALR2 GAP43 GAS1 GAS6 GAS7 GATA2 GATA3 GBA1 GBA2 GBX1 GBX2 GCM1 GCM2 GDF11 GDF2 GDF5 GDF6 GDF7 GDI1 GDNF GDPD5 GFAP GFI1 GFRA1 GFRA3 GHRL GIGYF2 GIT1 GJA1 GJC2 GLDN GLI2 GLI3 GNAQ GNAT1 GNAT2 GNGT1 GNRH1 GOLGA2 GOLGA4 GORASP1 GPC1 GPC2 GPER1 GPM6A GPM6B GPR157 GPR173 GPR183 GPR37L1 GPRASP3 GPRC5B GPRIN1 GPRIN2 GPRIN3 GRID2 GRIN1 GRIN2A GRIN3A GRIP1 GRIP2 GRK1 GRK2 GRM5 GRN GRXCR1 GRXCR2 GSDME GSK3A GSK3B GSX1 GSX2 HAND2 HAP1 HCN1 HDAC1 HDAC11 HDAC2 HDAC6 HDGFL3 HECW1 HECW2 HELT HERC1 HES1 HES2 HES3 HES5 HES6 HES7 HEXA HEXB HEY1 HEY2 HEYL HGF HHIP HIF1A HIPK1 HIPK2 HMG20A HMG20B HMGA2 HMGB2 HNRNPK HOOK3 HOXA1 HOXA2 HOXB3 HOXC10 HOXC8 HOXD1 HOXD10 HOXD3 HOXD9 HPRT1 HS6ST1 HSP90AA1 HSP90AB1 HSPA5 HSPB1 HTR7 HTRA2 HTT ID1 ID2 ID4 IDH2 IER2 IFNG IFNGR1 IFRD1 IFT140 IFT172 IFT20 IFT27 IFT56 IFT88 IGF1 IGF1R IGF2BP1 IGFALS IGHMBP2 IGSF10 IGSF9 IHH IKBKB IKZF1 IL15RA IL1B IL1R1 IL1RAP IL1RAPL1 IL2 IL33 IL34 IL6 IL6ST ILK IMPACT INHBA INPP5F INPP5J INPPL1 INSM1 INSM2 IQGAP1 IQSEC1 IRX1 IRX2 IRX3 IRX4 IRX5 IRX6 ISL1 ISL2 ISLR2 IST1 ITGA1 ITGA3 ITGA4 ITGA6 ITGAM ITGB1 ITGB4 ITM2C ITPKA ITPR1 ITSN1 ITSN2 JADE2 JAG1 JAG2 JAK2 JUN KALRN KANK1 KAT2B KATNA1 KATNB1 KCNA1 KCNIP2 KCNJ10 KCNMA1 KCNQ1 KCTD11 KDM1A KDM2A KDM4A KDM4C KDR KEL KIDINS220 KIF13B KIF1A KIF20B KIF3A KIF3C KIF5A KIF5B KIF5C KIRREL3 KIT KLF15 KLF4 KLF7 KLHL1 KLK6 KLK8 KNDC1 KRAS KREMEN1 L1CAM LAMA1 LAMA2 LAMA3 LAMA5 LAMB1 LAMB2 LAMC1 LAMC2 LAMC3 LBX1 LDB1 LDLR LEF1 LEMD2 LEP LEPR LGALS1 LGI1 LGI4 LGR4 LHFPL5 LHX1 LHX2 LHX3 LHX4 LHX5 LHX6 LHX8 LHX9 LIF LIFR LIG4 LIMK1 LIN28A LINGO1 LLGL1 LLPH LMO4 LMTK1 LMTK2 LMX1A LMX1B LPAR1 LPAR3 LRIG2 LRP1 LRP12 LRP2 LRP4 LRP6 LRP8 LRRC4C LRRC7 LRRK2 LRTM1 LRTM2 LSM1 LST1 LTA LTK LYN LZTS1 LZTS3 MACF1 MAG MAGI2 MAN2A1 MANF MAP1A MAP1B MAP1S MAP2 MAP2K1 MAP2K2 MAP3K13 MAP4 MAP4K4 MAP6 MAPK1 MAPK3 MAPK6 MAPK8 MAPK8IP2 MAPK8IP3 MAPK9 MAPKAPK5 MAPT MARK1 MARK2 MATN2 MBD1 MBOAT1 MBOAT7 MCF2 MCOLN3 MDGA1 MDGA2 MDK MDM2 MEA1 MECP2 MED1 MED12 MEF2A MEF2C MEGF8 MEIS1 MESP1 MET METRN METTL14 METTL3 MFN1 MFRP MFSD2A MFSD8 MGLL MIB1 MICALL1 MICALL2 MIF MINAR1 MINK1 MKS1 MMD MMD2 MME MMP2 MMP24 MNX1 MOB2 MOSMO MOV10 MRTFA MRTFB MT3 MTMR2 MTOR MTR MTURN MUL1 MYC MYCBP2 MYCL MYCN MYH10 MYLIP MYO16 MYO3A MYO3B MYO5B MYO6 MYO7A MYO9A MYOC MYOT MYPN MYRF MYT1L NAB1 NAB2 NAGLU NANOS1 NAP1L1 NAP1L2 NAPA NAV1 NAV3 NBL1 NBN NCAM1 NCDN NCK1 NCK2 NCKAP1 NCKAP1L NCKIPSD NCMAP NCOA1 NCS1 NCSTN NDE1 NDEL1 NDN NDNF NDRG1 NDRG4 NDUFS2 NECTIN1 NEDD4 NEDD4L NEFH NEFL NEFM NEGR1 NEK3 NEO1 NEU1 NEU4 NEUROD1 NEUROD2 NEUROD4 NEUROD6 NEUROG1 NEUROG2 NEUROG3 NEXMIF NEXN NF1 NF2 NFASC NFATC4 NFE2L1 NFE2L2 NFIB NFIX NGB NGEF NGF NGFR NHERF1 NHLH2 NIF3L1 NIN NIPBL NKX2-1 NKX2-2 NKX2-5 NKX6-1 NKX6-2 NLGN1 NLGN2 NLGN3 NME1 NME2 NOG NOS1 NOTCH1 NOTCH3 NOTO NPHP1 NPHP4 NPTN NPTX1 NPTXR NR1D1 NR2E1 NR2E3 NR2F1 NR2F2 NR2F6 NR3C1 NR4A2 NR4A3 NRCAM NREP NRG1 NRG3 NRK NRL NRN1 NRN1L NRP1 NRP2 NRROS NRTN NRXN1 NSMF NSUN5 NTF3 NTF4 NTM NTN1 NTN3 NTN4 NTN5 NTNG1 NTNG2 NTRK1 NTRK2 NTRK3 NUMB NUMBL NUP133 NYAP1 NYAP2 OCM OLFM1 OLFM3 OLIG1 OLIG2 OLIG3 OMG OMP ONECUT2 OPA1 OPALIN OPHN1 OPRM1 OSTN OTP OTX2 P2RX4 P2RY1 P2RY12 P2RY2 P3H1 PACSIN1 PAFAH1B1 PAK1 PAK2 PAK3 PAK4 PAK6 PALLD PALM PALS1 PAQR3 PARD3 PARP6 PAX2 PAX3 PAX5 PAX6 PAX7 PBX1 PBX2 PBX3 PBX4 PCARE PCDH15 PCM1 PCNT PCP4 PCSK9 PDE6C PDGFB PDLIM5 PDZD7 PER2 PEX13 PEX2 PEX5 PEX7 PHACTR1 PHGDH PHOX2A PHOX2B PIAS2 PICALM PICK1 PIGT PIN1 PIP5K1C PITPNA PITX2 PITX3 PJVK PLA2G10 PLA2G3 PLAA PLAG1 PLD2 PLK2 PLK5 PLP1 PLPP3 PLPPR4 PLPPR5 PLS1 PLXNA1 PLXNA2 PLXNA3 PLXNA4 PLXNB1 PLXNB2 PLXNB3 PLXNC1 PLXND1 PMP22 POMGNT2 POMK POSTN POU3F1 POU3F2 POU3F4 POU4F1 POU4F2 POU4F3 PPARG PPFIA2 PPIA PPP1CC PPP1R9A PPP1R9B PPP2R3A PPP2R5B PPP2R5D PPP3CA PPP3R1 PQBP1 PRAG1 PRDM1 PRDM12 PRDM13 PRDM16 PRDM6 PRDM8 PREX1 PREX2 PRICKLE2 PRKCA PRKCH PRKCI PRKCSH PRKCZ PRKD1 PRKG1 PRKN PRMT1 PRMT3 PRMT5 PROM1 PROX1 PRPF19 PRPH2 PRRX1 PRTG PRUNE1 PRX PSAP PSD PSEN1 PTBP1 PTCH1 PTEN PTF1A PTGER3 PTK2 PTK2B PTK6 PTK7 PTN PTPN11 PTPN5 PTPN9 PTPRA PTPRD PTPRF PTPRG PTPRJ PTPRK PTPRM PTPRO PTPRQ PTPRS PTPRZ1 QKI RAB10 RAB11A RAB13 RAB17 RAB21 RAB29 RAB35 RAB3A RAB8A RAC1 RAC2 RAC3 RANBP1 RAP1A RAP1GAP RAP1GAP2 RAP2A RAPGEF1 RAPGEF2 RAPGEF4 RAPH1 RARA RARB RASAL1 RASGRF1 RASSF10 RB1 RBFOX2 RBPJ RDH13 RELA RELN RERE REST RET RETREG3 RGMA RGS14 RGS2 RGS6 RHEB RHOA RHOG RHOH RIMS1 RIMS2 RIPOR2 RIT2 RMP64 RND1 RND2 RNF10 RNF112 RNF157 RNF6 ROBO1 ROBO2 ROBO3 ROCK1 ROCK2 ROGDI ROM1 ROR1 ROR2 RORA RORB RP1 RP1L1 RPGR RPGRIP1 RPGRIP1L RPL24 RPL4 RRN3 RSPO2 RTN4 RTN4IP1 RTN4R RTN4RL1 RTN4RL2 RUFY3 RUNX1 RUNX2 RUNX3 RYK S100A8 S100A9 SALL1 SALL3 SAMD14 SAMD4B SARM1 SATB2 SCARB2 SCARF1 SCLT1 SCN1B SCRIB SCRT1 SCRT2 SCYL1 SCYL2 SCYL3 SDC2 SDC4 SDCCAG8 SDK1 SDK2 SEC24B SECISBP2 SEMA3A SEMA3B SEMA3C SEMA3D SEMA3E SEMA3F SEMA3G SEMA4A SEMA4B SEMA4C SEMA4D SEMA4F SEMA4G SEMA5A SEMA5B SEMA6A SEMA6B SEMA6C SEMA6D SEMA7A SEPTIN2 SEPTIN7 SERPINE2 SERPINF1 SERPINI1 SETX SEZ6 SFRP1 SFRP2 SGK1 SH3GL2 SH3GL3 SH3GLB1 SH3RF1 SH3TC2 SHANK1 SHANK3 SHC1 SHH SHOX2 SHTN1 SIN3A SIPA1L1 SIRT1 SIRT2 SIX1 SIX3 SIX4 SKI SKIL SKOR2 SLC11A2 SLC12A5 SLC1A1 SLC1A3 SLC23A2 SLC25A46 SLC39A12 SLC45A3 SLC4A10 SLC4A7 SLC6A4 SLC8A3 SLC9A6 SLIT1 SLIT2 SLIT3 SLITRK1 SLITRK2 SLITRK3 SLITRK4 SLITRK5 SLITRK6 SMAD4 SMARCA1 SMARCA4 SMARCD3 SMARCE1 SMN1 SMO SMURF1 SNAP25 SNAP91 SNAPIN SNPH SNW1 SNX1 SNX3 SOCS2 SOCS7 SOD1 SOD2 SORL1 SOX1 SOX10 SOX11 SOX13 SOX14 SOX2 SOX21 SOX4 SOX5 SOX6 SOX8 SOX9 SPAG9 SPART SPEN SPG11 SPHK1 SPINT1 SPIRE1 SPOCK1 SPR SPRY3 SPTBN4 SRCIN1 SRF SRGAP2 SRRM4 SRRT SS18L1 SS18L2 ST8SIA2 STAP1 STAR STAT3 STAU2 STK11 STK24 STK25 STMN1 STMN2 STMN3 STMN4 STMND1 STRAP STRC STRN STX3 STXBP1 STXBP5 STYXL1 SUFU SUN1 SUN2 SUZ12 SVBP SYNE1 SYNE2 SYNGAP1 SYNJ1 SYT1 SYT17 SYT2 SYT3 SYT4 SZT2 TACC1 TACC2 TACC3 TAFA1 TAFA3 TAL1 TANC2 TAOK1 TAOK2 TAOK3 TBC1D23 TBC1D24 TBCD TBCE TBR1 TBX20 TBX6 TCF12 TCF3 TCF4 TCF7L2 TCTN1 TDP2 TEAD3 TENM1 TENM2 TENM3 TENM4 TERT TET1 TFAP2A TFAP2C TGFB1 TGFB2 TGFBR1 TGIF1 TGIF2 TGM3 TH THBS4 THOC2 THRB THY1 TIAM1 TIAM2 TIMP2 TLE6 TLR2 TLR4 TLX1 TLX2 TLX3 TMC1 TMEM106B TMEM108 TMEM132E TMEM67 TMEM98 TNC TNF TNFRSF12A TNFRSF1B TNFRSF21 TNIK TNN TNR TOMT TOP2B TOR1A TOX TP53 TPBG TPPP TPRN TRAK1 TRAK2 TRAPPC4 TRAPPC9 TREM2 TRIM11 TRIM32 TRIM46 TRIM67 TRIO TRIOBP TRIP11 TRPC4 TRPC5 TRPC6 TRPM1 TRPV2 TRPV4 TSC1 TSC2 TSHR TSKU TSPAN2 TSPO TTC21B TTC3 TTC36 TTC8 TTL TTLL1 TUBB2A TUBB2B TUBB3 TUBGCP2 TUG1 TULP1 TULP3 TUNAR TWF1 TWF2 TWIST1 UBA6 UBB UBE2V2 UBE3A UBE4B UCHL1 UCN UFL1 UGCG UGDH UHMK1 ULK1 ULK2 ULK4 UNC13A UNC5A UNC5B UNC5C UNC5D UNCX UNK USH1C USH1G USH2A USP21 USP33 USP9X UST VAMP7 VANGL2 VAPA VASH2 VASP VAX1 VAX2 VCAM1 VCAN VCL VEGFA VEGFC VEGFD VHL VIM VLDLR VSTM2L VSX1 VSX2 VTN VWC2 VWC2L VXN WASF1 WASF3 WASHC5 WASL WDPCP WDR1 WDR36 WDR5 WDR62 WEE1 WHRN WNT1 WNT10A WNT10B WNT11 WNT16 WNT2 WNT2B WNT3 WNT3A WNT4 WNT5A WNT5B WNT6 WNT7A WNT7B WNT8A WNT8B WNT9A WNT9B XBP1 XK XRCC2 XRCC4 XRCC5 XRCC6 XYLT1 YAP1 YTHDF1 YTHDF2 YWHAE YWHAG YWHAH YWHAZ ZBTB18 ZC4H2 ZCCHC24 ZDHHC15 ZDHHC17 ZEB1 ZEB2 ZFHX2 ZFHX3 ZFYVE27 ZHX2 ZIC2 ZMIZ1 ZMYND8 ZPR1 ZSWIM4 ZSWIM5 ZSWIM6 ZSWIM8

Column: ACN3-10-1239-s011.xlsx-GO_Terms-GLIOGENESIS
Caption: were associated with enhanced interspecies interactions due to its xenogenic nature (Fig. S1E, Table **S4**)  Supplementary Table S4  Click here for additional data file
Genes (331): ABCA2 ABCC8 ABL1 ABL2 ACTR3 ADAM22 ADCYAP1 ADGRG1 ADGRG6 ADORA2A AFDN AGER AGT AKT1 AKT2 ANXA1 APCDD1 APP AREG ARHGEF10 ARHGEF7 ASCL1 ASCL2 ASPA ATF5 ATP1B2 ATXN1 B4GALT5 B4GALT6 BAG1 BIN1 BMERB1 BMP2 BMP4 C1QA C5AR1 CCL2 CCL3 CCR2 CD9 CDH2 CDK5 CDK5R1 CDK5R2 CDK6 CDKN2B CERS2 CKAP5 CLCF1 CLU CNP CNTF CNTN2 CNTNAP1 CRB1 CREB1 CRKL CSF1 CSF1R CSPG4 CSPG5 CTNNB1 CX3CL1 CX3CR1 CXCR4 DAAM2 DAB1 DAB2IP DAG1 DBI DCX DICER1 DISC1 DLL1 DLL3 DLX1 DLX2 DMD DNER DRD1 DRD3 DTX1 DUSP10 DUSP15 E2F1 EED EFEMP1 EGFR EGR2 EIF2B1 EIF2B2 EIF2B3 EIF2B4 EIF2B5 EMX1 ENPP2 EPHA4 EPM2A ERBB2 ERBB3 ERCC2 ETV5 EXOC4 EZH2 F2 FA2H FAS FGF10 FGF2 FGF5 FGFR3 FN1 FOXG1 FPR2 FUBP1 GAP43 GBA1 GCM1 GCM2 GFAP GJC2 GLI3 GPC1 GPR157 GPR183 GPR37L1 GRIN1 GRK2 GRN GSX2 HDAC1 HDAC11 HDAC2 HES1 HES5 HEXB HMGA2 ID2 ID4 IDH2 IFNG IFNGR1 IGF1 IL1B IL33 IL34 IL6 IL6ST ILK ITGAM ITGB4 KCNJ10 KDM4A KLF15 KRAS LAMB1 LAMB2 LAMC3 LDLR LEF1 LEPR LGI4 LIF LIN28A LINGO1 LRP1 LRP2 LRP6 LRP8 LTA LYN MAG MAP2K1 MAPK1 MAPK3 MATN2 MBD1 MBOAT7 MDK MECP2 MED12 METRN METTL14 METTL3 MMP24 MT3 MTOR MYC MYCN MYOC MYRF NAB1 NAB2 NCMAP NCSTN NDN NDRG1 NDUFS2 NEUROD4 NF1 NF2 NFE2L1 NFIB NFIX NKX2-1 NKX2-2 NKX6-1 NKX6-2 NLGN3 NOG NOTCH1 NR1D1 NR2E1 NRG1 NRROS NSUN5 NTF3 NTRK2 NTRK3 OLIG1 OLIG2 OMG OPALIN OTX2 P2RX4 P2RY1 P2RY12 PAFAH1B1 PALS1 PARD3 PAX2 PAX6 PDGFB PHGDH PHOX2B PICK1 PITX3 PLAG1 PLP1 PLPP3 PMP22 POU3F1 POU3F2 PPARG PPP1CC PPP3R1 PRDM8 PRKCH PRKCI PRMT5 PRPF19 PRX PSEN1 PTEN PTK2 PTN PTPN11 PTPRA PTPRJ PTPRZ1 QKI RELA RELN RHEB RHOA RNF10 RNF112 ROR1 ROR2 RTN4 S100A8 S100A9 SCRIB SERPINE2 SH3TC2 SHH SIRT2 SKI SLC25A46 SLC45A3 SLC8A3 SMARCA4 SMO SOCS7 SOD1 SOX1 SOX10 SOX11 SOX13 SOX4 SOX5 SOX6 SOX8 SOX9 SPINT1 SRGAP2 STAP1 STAT3 SUN1 SUN2 SUZ12 SYNE2 SYNJ1 TAL1 TCF7L2 TENM4 TERT TGFB1 TGFB2 TIAM1 TLR2 TLR4 TMEM98 TNF TNFRSF1B TNFRSF21 TPPP TREM2 TRPC4 TSPAN2 TSPO TTC21B UFL1 ULK4 VCAN VIM VTN WASF3 WDR1 ZCCHC24 ZMIZ1

Column: ACN3-10-1239-s011.xlsx-GO_Terms-INTERSPECIES_INTERACTION_BETWEEN_ORGANISMS
Caption: were associated with enhanced interspecies interactions due to its xenogenic nature (Fig. S1E, Table **S4**)  Supplementary Table S4  Click here for additional data file
Genes (1199): A2M ABCA1 ABCC9 ABCD2 ABCF3 ABL1 ABR ACE ACE2 ACOD1 ACP5 ACTG1 ACTR2 ACTR3 ADAM15 ADAM17 ADAM8 ADAM9 ADAMTS4 ADAMTS5 ADAMTS9 ADAR ADGRB1 ADGRL2 ADH5 ADH7 ADIPOQ ADM AGBL4 AGBL5 AGO3 AICDA AIM2 AKAP1 AKAP8 AKIRIN2 AKT1 ALPK1 ANG ANGPT4 ANKHD1 ANKRD1 ANKRD17 ANXA1 ANXA2 ANXA3 AP1G1 APCS APOA4 APOBEC1 APOE APP APPL1 APPL2 AQP1 AQP4 ARF1 ARG1 ARG2 ARHGEF2 ARID5A ARL8B ARMC5 ARRB2 ATAD3A ATG16L1 ATG5 ATG7 ATG9A AUP1 AXL B2M B3GALT5 BAD BAIAP2 BAIAP2L1 BAK1 BANK1 BATF BATF2 BATF3 BAX BCL10 BCL2 BCL2L1 BCL2L11 BCL3 BCR BDKRB1 BECN1 BLK BMP2 BMP6 BNIP3 BNIP3L BPI BPIFA1 BPIFA2 BPIFB1 BPIFB3 BSG BST2 BTK C1QA C1QB C1QBP C1QC C1RL C2 C3 C5AR1 C8A C8B C8G C9 CACTIN CADM1 CALCOCO2 CAMP CAPG CARD9 CASP1 CASP4 CASP8 CAV1 CAV2 CCDC186 CCDC80 CCDC88B CCL1 CCL11 CCL17 CCL19 CCL2 CCL20 CCL22 CCL24 CCL25 CCL26 CCL28 CCL3 CCL4 CCL5 CCL7 CCL8 CCNK CCR1 CCR5 CCR7 CD14 CD160 CD177 CD180 CD207 CD226 CD24 CD274 CD300LB CD36 CD37 CD4 CD40 CD47 CD52 CD55 CD6 CD68 CD74 CD79B CD80 CD84 CD86 CD8A CD96 CDC37 CDC42 CDC42EP2 CDC42EP4 CDC73 CDK4 CEACAM1 CEBPB CEBPE CEBPG CEP192 CFB CFD CFH CFHR1 CFI CFL1 CFLAR CFP CGAS CHD1 CHD7 CHGA CHID1 CHMP2A CHMP2B CHMP3 CHMP4B CHMP4C CHMP5 CHUK CIITA CITED1 CLEC12B CLEC2D CLEC4D CLEC4E CLEC4G CLEC5A CLEC6A CLEC7A CLNK CLPB CLPS CMPK2 CNOT7 CNPY3 CNR1 CNR2 COCH COLEC11 COLEC12 CORO1A COTL1 CPS1 CR1L CR2 CRCP CREB3 CREBBP CREBZF CRIPTO CRK CRP CRTAM CSF1 CSF1R CST11 CST9 CTDP1 CTR9 CTSB CTSG CUBN CX3CL1 CX3CR1 CXADR CXCL1 CXCL10 CXCL12 CXCL13 CXCL14 CXCL16 CXCL2 CXCL3 CXCL5 CXCL9 CYBA CYBB CYBC1 CYLD CYP27B1 CYP2E1 CYRIB DAB2IP DAG1 DAPK1 DAPK3 DCST1 DDB1 DDIT4 DDX1 DDX17 DDX21 DDX39B DDX3X DDX41 DDX60 DEFA1 DEFA3 DEFA4 DEFA5 DEFA6 DEFB1 DEFB114 DEFB119 DEFB129 DEFB130A DEFB4A DGKB DHX36 DHX58 DHX9 DICER1 DMBT1 DNAJA3 DRD2 DROSHA DTX3L DUOX2 DUSP10 ECSIT EDNRA EDNRB EIF2AK2 EIF2AK4 ELANE ELF4 ELMOD2 EP300 EPHA2 EPRS1 EPS15 EPX ERBIN ERCC6 EREG EVL EXOC2 EXOC7 EXOSC4 EXOSC5 EXT1 F2 F2R F2RL1 FABP4 FADD FAM20A FAM3A FAU FBLN1 FBXL2 FBXO9 FCER1G FCGR1A FCGR2B FER FER1L6 FES FFAR2 FGA FGB FGG FGL2 FGR FKBP5 FLNB FLT3 FMR1 FN1 FOXP3 FPR2 FRK FUCA2 FYN FZD5 G3BP1 G3BP2 GALP GAPDH GAS2L3 GAS6 GATA3 GATA6 GBF1 GBP2 GBP3 GBP4 GBP5 GBP6 GBP7 GCH1 GFER GGT1 GGT5 GGT7 GIT1 GKN2 GLI2 GPAM GPATCH3 GPC3 GPER1 GPM6A GPR15 GPX1 GPX2 GRK2 GRN GSDMA GSDMC GSDMD GSDME GSN GSTA1 GSTA2 GSTM3 GSTP1 GZMA H2BC12 H2BC13 H2BC21 H2BC4 H2BC6 H2BC7 H2BC8 HAMP HAVCR1 HAVCR2 HCK HDAC1 HERC6 HEXIM1 HIF1A HK1 HMCN1 HMGB1 HMGB2 HMGB3 HNRNPA0 HNRNPUL1 HP HPN HPX HRAS HRG HS3ST5 HSF1 HSP90AA1 HSP90AB1 HSPA8 HSPD1 HTRA1 HYAL1 HYAL2 HYAL3 ICAM1 IDO1 IER3 IFI35 IFI44 IFI44L IFIH1 IFIT1 IFIT2 IFIT3 IFITM1 IFITM2 IFITM3 IFNA1 IFNA13 IFNA2 IFNA4 IFNA6 IFNAR1 IFNAR2 IFNB1 IFNE IFNG IFNGR1 IFNGR2 IFNK IFNL2 IFNL3 IFNLR1 IFT54 IGF2 IGF2R IGLL1 IKBKE IKZF3 IL10 IL10RB IL12A IL12B IL12RB1 IL12RB2 IL15 IL17A IL17F IL17RA IL17RC IL18 IL18RAP IL1A IL1B IL1RAP IL21 IL22RA1 IL23A IL23R IL25 IL27 IL27RA IL31RA IL33 IL34 IL36A IL36B IL36G IL36R IL36RN IL38 IL4 IL4R IL6 IL7R ILF3 ILRUN INAVA INPP5K INSR IPO7 IRAK1 IRAK2 IRAK3 IRAK4 IRF1 IRF2 IRF3 IRF4 IRF5 IRF7 IRF8 IRGM ISG15 ISG20 IST1 ITCH ITGAV ITGAX ITGB3 ITGB6 ITGB8 ITLN1 IVNS1ABP JAGN1 JAK2 JAK3 JCHAIN JUN KCNJ8 KIF16B KIF5B KLHL6 KLK5 KLK7 KLRC1 KLRD1 KLRG1 KLRK1 KPNA6 KRT1 KRT16 KRT6A KRT8 KYAT1 KYNU LACC1 LAG3 LAMP1 LBP LCK LCN2 LDOC1 LEAP2 LEF1 LEP LGALS1 LGALS3 LGALS8 LGALS9 LGR4 LIAS LITAF LPL LPO LRAT LRG1 LRP8 LRRC15 LRRC19 LRSAM1 LSM14A LSM5 LTA LTF LY6E LY6G6C LY6S LY86 LY9 LY96 LYAR LYG1 LYG2 LYN LYPD8 LYST LYZL4 LYZL6 MACROD2 MALT1 MAP2K7 MAP3K14 MAP3K5 MAP4K2 MAPK1 MAPK11 MAPK14 MAPK3 MAPK8 MAPKAPK2 MAPKAPK3 MAPKBP1 MARCO MASP1 MASP2 MATR3 MAVS MBL2 MCOLN2 MECOM MECP2 MED1 MEF2C MEFV METTL3 MFAP4 MFHAS1 MGST1 MID2 MIF MLH1 MLKL MMP12 MMP2 MMP7 MMP9 MOV10 MPEG1 MPO MR1 MRC1 MRE11 MS4A1 MSRB1 MST1R MTDH MUC5B MUL1 MX1 MX2 MYC MYD88 MYO18A MYO1C MYO1F N4BP1 NAALADL2 NAPEPLD NBN NCBP3 NCF1 NCF2 NCK1 NCOR2 NCR1 NDUFS4 NECTIN1 NECTIN2 NECTIN4 NEXN NFIB NFKB1 NFKBIA NFKBIB NFKBIL1 NKX2-1 NLRC3 NLRC4 NLRC5 NLRP10 NLRP3 NLRP6 NLRX1 NMI NOCT NOD1 NOD2 NONO NOP53 NOS1 NOS2 NOS3 NOTCH2 NPC1 NPLOC4 NPY NR1D1 NR1H3 NR1H4 NR2F1 NR2F6 NRAS NRP1 NRROS NT5C3A NTS NUCKS1 NUCLEOLIN NUGGC OAS2 OAS3 OASL OCIAD2 OGT OPRK1 OPTN OTOP1 OTUD4 OTULIN P2RX7 P4HB PABPN1 PADI4 PAF1 PALM3 PARG PARP14 PARP9 PCBP2 PCK1 PDCD1LG2 PDCD4 PDE12 PDE4B PDE4D PELI1 PELI3 PENK PF4 PGC PGLYRP1 PGLYRP2 PGLYRP3 PGLYRP4 PHB1 PHB2 PIK3CD PIK3R6 PIKFYVE PJA2 PKLR PLA2G10 PLA2G1B PLA2G2F PLA2G5 PLA2G6 PLAA PLAAT3 PLAC8 PLCG2 PLD1 PLD3 PLD4 PLEKHM2 PLG PLSCR1 PML PMP22 PNLIPRP2 POLR3A POLR3B POLR3C POLR3D POLR3E POLR3F POLR3G POLR3H POLR3K POMC POU2AF1 POU2F2 POU2F3 PPARD PPARG PPBP PPIB PPM1B PPM1D PPP1R11 PPP1R14B PPP2R3C PPP6C PQBP1 PRDM1 PRDX1 PRDX2 PRDX3 PRF1 PRG2 PRKCA PRKCD PRKCE PRKD1 PRKDC PRKN PRLR PRPF8 PSMB9 PSMC3 PSPC1 PSTPIP1 PTAFR PTGER1 PTGER2 PTGER3 PTGER4 PTGFR PTGIR PTGS2 PTK2 PTK2B PTK6 PTPN2 PTPN22 PTPN6 PTPRC PTX3 PUM1 PUM2 PYCARD PYGL RAB11FIP5 RAB12 RAB14 RAB1A RAB20 RAB27A RAB29 RAB34 RAB43 RAB7B RAB9A RAD50 RAG2 RARA RARRES2 RASGRP1 RBM14 RBPJ REG3A REG3G REG4 REL RELA RELB RESF1 REST RETNLB RFPL4B RGS1 RHOA RIGI RIOK3 RIPK2 RIPK3 RNASE1 RNASE6 RNASEL RNF135 RNF166 RNF187 RNF19B RNF216 RNF26 RNF39 RNF5 ROMO1 RPL13A RPL30 RPL39 RPS15A RPS19 RPS6KA3 RPS6KB1 RRAGA RRP1B RSAD2 RTP4 RXRA S100A14 S100A8 S100A9 SAA1 SAMHD1 SARM1 SASH1 SBNO2 SCARB1 SCD SCIMP SCN7A SCNN1B SDHAF4 SEC14L1 SEH1L SELENOK SELENOS SERINC3 SERINC5 SERPINB9 SERPINE1 SERPING1 SETD2 SFPQ SFTPD SH2D1A SHC1 SHFL SHMT2 SHPK SIGLEC1 SIN3A SIRPA SIRT2 SKP2 SLA SLAMF1 SLAMF6 SLAMF7 SLAMF8 SLAMF9 SLC10A2 SLC11A1 SLC15A3 SLC15A4 SLC17A5 SLC22A5 SLC26A6 SLPI SMAD6 SMARCA4 SMARCB1 SMPD1 SMPDL3B SNCA SNW1 SNX3 SOCS1 SP1 SP110 SPAG11A SPAG11B SPI1 SPINK5 SPINT1 SPN SPON2 SRC SREBF1 SRMS SSC5D ST13 STAB1 STAB2 STAP1 STAT1 STAT2 STAT5A STAT5B STING1 STOM STOX2 STX11 STX4 STX8 STXBP1 STXBP2 STXBP3 STXBP4 STYK1 SUGT1 SUSD4 SYK SYNCRIP SYT11 TAB2 TAC1 TAF11 TAGAP TAP1 TAP2 TARBP2 TARDBP TARM1 TASL TBC1D20 TBK1 TBKBP1 TBXA2R TCF3 TCN1 TCP1 TENT5A TFAP2A TFAP4 TFEB TGFB1 THOC1 THOC2 THOC3 THOC5 THOC6 THOC7 THRSP TICAM1 TICAM2 TIFA TIPE2 TIRAP TKFC TLR1 TLR2 TLR3 TLR4 TLR5 TLR6 TLR7 TLR8 TLR9 TMEM106A TMEM229B TMEM255A TMF1 TMPRSS11A TMPRSS11D TMPRSS11E TMPRSS2 TMPRSS4 TNF TNFAIP3 TNFAIP8 TNFRSF11A TNFRSF14 TNFRSF1A TNFRSF1B TNFSF4 TNFSF8 TNIP1 TNIP2 TNIP3 TNK1 TNK2 TNNT2 TOLLIP TOMM70 TP53 TPCN2 TRAF3 TRAF3IP2 TRAF6 TRAFD1 TRDN TREM1 TREM2 TREML4 TREX1 TRIB1 TRIL TRIM10 TRIM11 TRIM13 TRIM14 TRIM15 TRIM17 TRIM21 TRIM25 TRIM26 TRIM27 TRIM28 TRIM29 TRIM31 TRIM32 TRIM35 TRIM38 TRIM39 TRIM40 TRIM41 TRIM43 TRIM43B TRIM44 TRIM5 TRIM56 TRIM58 TRIM59 TRIM6 TRIM60 TRIM61 TRIM62 TRIM68 TRIM75 TRIM8 TRIML1 TRIML2 TRPV4 TSG101 TSLP TSPAN32 TSPAN6 TTC4 TTLL12 TUSC2 TUT4 TXK TYRO3 TYROBP UBD UBE2K UFD1 ULBP1 ULK1 ULK2 UMOD UNC13B UNC13D UNC93B1 UPF1 UPK1B URI1 USP14 USP15 USP18 UVRAG VAMP3 VAMP4 VAMP7 VAMP8 VAPA VAPB VAV1 VEGFD VGF VIL1 VIM VIP VNN1 VPS16 VPS18 VPS26B VPS37B VPS4A VPS4B VSIG4 VTCN1 VWCE WAS WASL WDFY4 WDR83 WFDC11 WFDC12 WFDC13 WFDC2 WFDC3 WFDC5 WFDC9 WIPF1 WIPI2 WNT5A WRNIP1 XBP1 XCL1 XPR1 XRCC5 XRCC6 YES1 YTHDC2 YTHDF2 YTHDF3 ZAP70 ZBP1 ZBTB1 ZC3H12A ZC3HAV1 ZCCHC3 ZDHHC1 ZDHHC11 ZFP36 ZG16 ZMPSTE24 ZMYND11 ZYX

Column: ACN3-10-1239-s003.pdf-13-Gene_of_Interest
Caption: were relatively homogenous in their cellular makeup in the early stages of development (Fig. **S1A,B**)  Data S1  Click here for additional data file
Genes (5): FOXA2 GAPDH LMX1A OTX2 SYP

Column: ACN3-10-1239-s012.xlsx-EECMUAdultCSF_Terms-EECM_Adult
Caption: pediatric, and adult CSF. EECM organoids overlapped with 280 proteins in adult CSF (Table **S8**)  Supplementary Table S8  Click here for additional data file
Genes (280): ACO2 ADAM9 AEBP1 AGA AGRN AHSG ALCAM ALDOA ALDOC ANG ANXA1 APLP2 APOA4 APOD APOE APOH APP ASAH1 ATRN AZGP1 B2M B4GALT1 BASP1 BGN BLVRB BMP1 C16orf89 C1R C1S C2 C3 C4A C4B C5 C7 C8G CA1 CA2 CALM1 CALR CANT1 CD109 CD44 CD55 CD59 CFB CFD CFH CFI CFL1 CHGA CHI3L1 CLEC11A CLEC3B CLSTN1 CLSTN3 CLU CNTN1 COL15A1 COL18A1 COL1A1 COL1A2 COL3A1 COL6A1 COL6A3 COMP COTL1 CP CPE CST3 CSTA CSTB CTSA CTSB CTSD CTSH CTSL CTSS CTSZ CYCS CYTL1 DAG1 DBI DCD DCN DDAH1 DSC2 DSC3 DSG2 DYNLL2 ECM1 EFEMP1 EFNA1 EMILIN1 ENO1 ENO2 ENPP2 F10 FABP3 FABP5 FAM3C FAT2 FBLN1 FBN1 FCGBP FGA FGB FMOD FN1 FSTL1 FTL GAA GANAB GAPDH GC GDA GGH GLG1 GLRX GM2A GMFB GOLM1 GOT1 GPC1 GPI GPX3 GSN GSTP1 HBA1 HBB HLA-A HSP90B1 HSPA5 HSPA8 HSPE1 HSPG2 HTRA1 ICAM5 IGF2 IGFBP2 IGFBP3 IGFBP4 IGFBP5 IGFBP6 IGFBP7 IGSF8 ITIH2 ITIH4 ITIH5 KLK6 KRT1 KRT2 KRT9 LAMA2 LAMB2 LAMC1 LAMP1 LDHB LGALS1 LGALS3BP LMAN2 LRP1 LTBP1 LTBP2 LTBP4 LUM LYZ MAN2A1 MANBA MARCKS MDH1 MDH2 MFAP4 MMP2 MSLN MSN MTPN NBL1 NEDD8 NEO1 NID1 NID2 NPC2 NRCAM OLFML3 P4HB PAM PARK7 PCDH1 PCMT1 PCOLCE PDHB PDIA3 PDIA6 PEBP1 PFN1 PGAM1 PGK1 PKM PLOD1 PLTP PLXNB2 PON1 POSTN PPIA PPIB PPIC PRDX1 PRDX2 PRDX6 PRKCSH PSAP PTGDS PTPRF PTPRK PTPRS PTPRZ1 QDPR QSOX1 RARRES2 RBP4 RCN1 RNASE1 RNASE4 ROBO1 S100A6 S100A7 S100A8 S100A9 SDF4 SELENBP1 SEMA4B SERPINA1 SERPINB6 SERPINC1 SERPINE2 SERPINF1 SERPINF2 SERPING1 SH3BGRL SH3BGRL3 SKP1 SLPI SNCG SOD1 SOD3 SORCS1 SPARC SPON1 SPTBN1 STC2 STMN1 TAGLN TAGLN2 TCN2 TF TGFBI THBS1 THBS2 TIMP1 TIMP2 TMEM132A TMSB4X TNXB TPI1 TPM1 TTN TTR TXN UBE2L3 UCHL1 VASN VCAM1 VCAN VIM VTN VWF WFDC2 YWHAB YWHAZ
